Gene lists read by software from the paper's tables and supplementary files (Rummagene). Names were converted to human gene symbols, whatever the organism studied; row order is not kept.

Genes (661): POTEF THY1 JCAD KCNMB4 ARRDC3 EFNB2 PALLD RGS2 JAZF1 DNAAF9 NECTIN3 SHOX2 MMP14 ISM1 PCDH18 TMEM43 ADPRH DNA2 FAS ST6GAL2 RAB23 MDFIC HIC1 NNMT ZEB2 SLC2A3 JUN NEXN PLS3 EMILIN1 FAM20A FAM222A TAMALIN SOBP MALL COG2 GLIS1 TCEAL7 SYNDIG1 CFI SNAI2 C1S SH3PXD2B PYCR2 S100A10 PRICKLE1 P3H1 PLPP7 ARHGAP39 FST ARMH4 LIX1L NPC2 SYPL2 FMOD ACTN1 CXCL2 KLK4 B4GALT3 CSRP2 LMCD1 PLPP4 LCAT TWIST2 ANTXR1 GEM GPC6 C1R DPYSL3 HOXA7 CASKIN1 PRKCA CNRIP1 TCF4 ENPP2 SPON1 SGCD FBLN5 IGFBP7 SOD3 ADAMTS5 CR2 HHIPL1 PDPN MXRA5 KLHL12 RUNX1T1 KRT17 GOLGA7B PSMB4 RADX FAM89A SRPX DZIP1 GAS1 GJB2 ZFAND5 RASA3 EGR1 CSRP1 MXRA8 MYLK BGN DIPK1A IGF2 RCBTB2 PLXDC2 TGFB1I1 PCSK7 SPIRE1 GNMT IQCJ-SCHIP1 FBN1 MOXD1 LRCH2 CCDC80 ADAM12 CLDN5 IRAG1 CCDC3 PECAM1 TPST1 HEG1 PMEPA1 CSDC2 HSPG2 DPT RFX8 FAT1 PANX2 RASD1 GUCD1 MRPL9 NVL PCOLCE FEZ1 SLIT3 WNT2 VCAN APCDD1 CCN4 MTCL3 DKK3 CPZ PROS1 COL10A1 GLIS2 FOSB TPM2 CRISPLD2 CLMP MFAP4 DPYSL2 TSACC MAP4K5 DLC1 CNN1 SPOCK1 PKIA SPARC FKBP9 MAMDC2 BNC2 ABCA6 TMPRSS6 FOXQ1 NPR2 BACH2 NREP RARRES2 MMP2 FNDC1 DZIP1L SPHK2 GRID1 VEGFC FGF7 ARSI SCN3B LGALS1 ATF3 DCN CLEC11A KCTD12 RND3 SUGCT TSPO2 ARPC2 FHAD1 GRP WTIP ARAP3 STARD8 PLK3 ITGB1 FOXF2 KHDC4 LATS2 COL5A3 PSMD4 ANTXR2 MYO1B CERCAM KLF6 EPB41L2 COL3A1 GGT5 LYSMD1 SSPN BAIAP3 POGLUT3 ID3 AKAP13 S1PR2 NIT1 MME RFLNB WNK2 PEX19 ACVR2A PRR19 SCAMP3 SERPINH1 SMCO2 TPM4 APOD HIF1A FMO2 TBX15 TSNAX DACT3 SFXN4 ADAMTS12 UHMK1 INHBA ADAMTS6 ZNF469 ACSL4 RO60 ZFTRAF1 PARVA IGFBP6 ASPN ITPRIP VGLL3 ECM2 MAGIX SPRY1 MRC2 MAP7D3 MMP7 OTUD7B FAM43A KANK2 SALL4 CAV1 KLF2 BHLHE41 ARHGEF40 ECI1 SKAP2 NTM MFAP5 CALD1 S1PR1 FZD7 CCDC82 CYP2U1 ARHGAP28 PLAC9 NDN F2R TAGLN BEND6 PTN TRPC1 PODN KRT14 HTRA1 CLDN8 SETDB1 SCHIP1 ANXA1 CCDC8 TNS1 P2RY1 HSPB2 AOC3 GADD45B NSG1 MAGEL2 RAB3A SSC5D EFEMP2 PTGIR LSP1 AGPAT4 KIRREL1 NID1 ZFP36 VIM EVC2 MITF LIMS2 SDHC ADAMTS14 COL6A1 PDLIM3 NID2 SWAP70 CMTM3 TWIST1 MMP23B KRTCAP3 ADIPOR1 VEGFB EDN1 KLF12 HAX1 USP21 TBCE YY1AP1 LDB2 NXN EMP1 PPP1R16A HGH1 ITGBL1 VPS72 COL8A2 EGFL6 CAVIN1 RBMS1 SLAMF9 SLC2A14 NOX4 RCAN2 GSN AKR1C1 CCN5 UACA STX6 JAM2 OSGIN2 PRNP LOX CDKN1C SFRP4 LY96 FBXO28 MT1M VSNL1 L3MBTL3 MARVELD1 LRRN4CL SERPING1 MRPL21 AKR1B15 FLNA LPCAT2 SERPINF1 MARCKS PRELP MPZL2 KIF26A CACNA2D1 LAMB1 CAPN5 NEFH ZFPM2 SPATS2L ADAMTS1 C12orf75 PLXDC1 CTSB DNAJB5 AKR1B1 EDIL3 LHFPL2 FIBIN SNRNP35 ITGA1 GLT8D2 NAP1L3 RAB29 TMEM109 TEAD1 PRKD1 ANGPTL2 THBS2 HTRA3 PODNL1 ENTREP3 LRP1 PXDN KLF7 CLIP4 RUNX2 SULF1 PHLDB1 HOXA3 LOXL2 JAG1 MIPOL1 GLIPR2 ZC3H12B DUSP1 PRRX2 PYGO2 ALDH1L2 PGM5 CES1 SMIM3 AASS PID1 SPARCL1 MICU3 TNFRSF18 GFPT2 DST CADM3 TARS2 SCG5 COL1A2 PTPRD ROR1 SPRY2 F2RL1 LAMA4 CDH11 GXYLT2 PALMD ADD3 NHS LHFPL6 FAT4 PTGIS C11orf96 NR2F1 PDLIM7 SELENBP1 FOS ARL4C MT1E DEPP1 RBMS3 COL6A2 COQ8A RECK C1QTNF5 MAP1B TMEM45A ZFHX4 CTSK DOCK11 COL14A1 GREM1 FABP4 TMEM204 SEMA4G ZNF646 PTGFRN RNF175 MT1X PDGFRB SLC12A4 ARHGAP20 SVEP1 LAMP5 CAVIN3 DIO1 CCL14 ETHE1 FXYD6 CD99 PKD2 RPS6KA3 ARFGAP2 STK17B USP13 FBLN2 SEMA5A CTHRC1 A2M OLFML2B PDGFRL CD200 CD36 ZNHIT2 PDE1B TP53I3 ACTA2 ETS2 FAM20B JAM3 RNF144A TGFBR2 CDO1 LRRC32 TMEM119 TNFAIP6 CNTNAP3 PYCR3 PPIC AKAP12 IKBIP LIMS1 PXDC1 RECQL COL15A1 SH3PXD2A COL12A1 FAP DECR2 PRRX1 COL4A2 COL6A3 CD248 F3 SPSB1 CCN2 SV2B PTPN21 ACTBL2 PGAP4 PCSK5 SLFN11 FSTL1 KRT5 PLSCR4 DAB2 DDR2 NSUN7 MCRIP2 SLC26A3 LMOD1 MSRB3 FGF1 COL18A1 COL7A1 ZFP36L1 FERMT2 TUBB6 E4F1 LAMA1 VCL MEDAG CEMIP2 XG MAP4K4 RHOJ ODR4 PRDM6 TSHZ3 TSHZ2 PPP1R15A AEBP1 PELI2 GNG11 MYO1D POU2AF3 ALDH1A3 RUSC1 SRPX2 ANKRD35 PRDM1 CXCL12 COMP FOXO1 ADH1C ZEB1 MRAS HMCN1 COL8A1 PBX1 HEYL CFH CAV2 ITGAV GPX8 NOP9 CYS1 CLIP3 KIAA0408 EBF1 PLEKHH2 ANXA3 KLK8 ITGA5 COPZ2 HOXA4 PEX5L CNN2 CFHR3 LTBP2 CELF2 PDE2A JDP2 PRKD3 ETV1 PLD1 POSTN PEAK1 CDKL5 PPFIBP1 FN1 CHADL SGMS2 TIMP2 TMEM200A ITGA11 EIF5A2 EXOC8 DACT1 FNDC4 LOXL1 LAYN COL5A2 DSE SPON2 PDGFRA LUM CLDN11 ITGB3 PDLIM4 SFRP2 SGIP1 GABARAPL1 LRIG3 TNFRSF10D DAP3 ANKH MYL9 SPHK1 SGK1 CNIH3 COL16A1 RPRD2 TSPAN18 EGR2 HABP4 SLC36A1 MMP19 RPUSD1 IGFBP3 CPXM1 MEIS2 MB21D2 ADGRA2 MXRA7 CYTH3 WDR86 EHD2 NKD2 COL5A1 COL1A1 SYNPO SLIT2 CCN1 ISLR CDH13
Column: 40170_2016_152_MOESM2_ESM.xlsx-Add_Table_3-Add_Table_2_Significantly_different_expressed_genes_between_the_three_metabolic_clusters

Genes (982): THY1 SEMA3D PAPLN ALOX5 ARHGAP10 PEAK1 HSPA12B GPRASP1 NECTIN3 TSACC ZBTB21 DST S100A2 CTSK ANXA3 LDB2 TNFAIP6 TENM4 SWAP70 LRIG3 MRAS SFRP4 FAT4 LTBP2 GABARAPL1 MSL3 GULP1 STX12 THBS1 AOX1 COL5A2 AMOTL2 FABP5 FMO2 MDFIC PID1 ZEB1 CYRIA NFIB ADGRL2 MT2A PTGER4 ZFPM2 ABCB1 SLIT3 ETS2 MXRA5 KLF7 F3 PDLIM7 CNTN1 IL33 ALPK3 ARL4A CRYAB GALNT12 DSG3 ANXA1 PLTP COL5A1 NOTCH3 SFRP1 PLS3 KRT14 SYT11 LPCAT2 IL18R1 SESN1 CHADL KLHL2 MXRA7 SMCO4 ACTA2 PER1 ZNF521 CARD6 ARHGAP28 ADH1A CPXM1 EGR3 SLC12A4 SIRPA NSG1 AGPAT4 PHYHIP F2RL1 VSNL1 DPT CUX2 TGM5 STON1 CASP4 TJP1 DPP4 SYNE3 CD36 MRAP2 LONRF3 CIDEA SSC5D SLC2A3 MAF ITGAV SMAD9 CD79B ACAA2 GGTA1 GLT8D2 ISLR SNCA TLR4 PDLIM3 FAM110D TNS1 CAVIN1 CD93 SUGCT GJB5 CPZ LGALS7 GLG1 PRKCA MCAM MRC2 CLCA2 CAMK2N1 GRP FAM20C ANO6 MECOM PGF ECSCR FMOD ALPK2 FCER1A NHS SOWAHC PALMD RASD1 ANKRD35 ALDH1A3 CD24 TAMALIN KIRREL1 CPEB1 ADIPOQ SLC9A9 AEBP1 PURG DIPK2B EVC2 RND3 NEFM CFI PKIA RCBTB2 FBN1 BACH1 RNF175 JAM2 FAM3D TCEAL9 ETHE1 NIPAL4 CRISPLD2 LIMS2 NNMT ZNF646 MAGEL2 AKR1C3 MMP23B JUNB GEM ZC2HC1A ITIH5 C1QTNF1 PLEKHH2 P2RY14 CYLD JCAD ADGRL4 HABP4 POU2AF3 SYN2 DPEP2 SNAI2 IRAG2 FEZ1 PTGFR PODN VWF EMCN COL1A1 GABRE ADAM12 EYA2 NREP DZIP1L SKAP2 CSRP1 LIX1L SOD3 POSTN LAMA1 OXER1 ANO1 ALDH1A1 SYDE1 PDGFRL SH3PXD2B MME LRCH2 ARSI ZSWIM4 NPR2 THBS2 RNF39 MOCS1 PLAGL1 KLK8 LRRC32 PHLDA3 TSC22D3 MMRN1 FILIP1L FZD4 S100A10 C7 DNAJB5 EPAS1 C1QTNF4 CDO1 NIBAN3 BGN TBX15 ANKS6 ACTBL2 PKD2 DAB2 MMP2 PDE2A PRUNE2 STX7 FXYD6 AKR1B15 FBLN5 CCL19 CALD1 JUN NT5E MALL THSD7A HSPB2 IGF2 ANKRD37 RGCC UACA WTIP TRPC1 CSRP2 TPT1 BLK LUM HOXA9 SCN7A FLI1 PLPP1 DIO2 FXYD1 KLK5 VEGFB FHAD1 VPS36 CLIC2 AOC3 CCDC88A AKR1B1 EFNB3 PRRX1 MAP4K4 PDGFRA TMEM200A F13A1 TGFBR2 RBMS3 SPRY1 F2R FAM20A SLIT2 GFPT2 RUNX1T1 FHL3 SGK1 PAMR1 SPRY2 FAP HOXA3 C1QTNF5 MEIS2 ILK DZIP1 CNN1 CLDN14 CCDC8 L3MBTL3 CCL14 C1R KLHL29 COL15A1 DEFB1 PSMD4 TPM4 CCL23 TGFB1I1 CHL1 RCN1 ARHGEF40 ZFP36L1 KLF6 KLF5 FGF7 ADAMTS9 BAMBI TRARG1 CYS1 VCL STARD8 ITGB1 DTD1 LATS2 TMEM109 BMP2 CACNA1C CNTNAP3B GPIHBP1 UBE2E2 DNASE1L3 NCOA7 BNC1 ARHGAP20 ABCA6 CAV2 EBF1 MEDAG DIPK2A TCF7 KPNA3 ETS1 TARS2 GPNMB KCNJ12 HAAO TMEM45B DDR2 MMP7 ADAMTS6 GGT5 LBH LAMB1 COMMD6 PCOLCE2 SH3PXD2A CMTM3 C11orf96 SCG5 A2M PLPP3 HSD17B11 ARHGEF4 MOB3B SERPINF1 LEPR RGMA ADGRA2 PRDM8 MFAP5 EGR1 PPP1R15A EMP1 KRT17 CCND2 LHFPL6 DNAAF9 CLDN8 PRKD1 IFNGR1 WLS CELF2 CDKL5 MAP7D3 CLMP RASGRP2 PRICKLE1 THBS4 DACT3 PLK3 NRXN2 DIRAS3 CDK15 SOCS3 LAMP5 DUSP1 NTF4 FOS CX3CL1 SELP CD99 DACT1 KRTCAP3 ID1 NR2F1 RHOJ SPSB1 CIDEC CD248 NAMPT MMD ISM1 LAMA2 FNDC1 SLC26A3 MXRA8 KRT6B GPX3 IQCJ-SCHIP1 TENM2 FOSB FOXQ1 HOXA6 DKK3 MYO9A SHF TGFBR1 IFI16 MMP3 FNDC4 TIMP2 ZDHHC3 CLDN11 STK17B RBMS1 IER2 RNF150 MMP14 IRAG1 MT1E GSN YBX3 DCLK2 PLIN1 KLF10 JAZF1 CAST JAG1 PTGS2 TMBIM1 CNTNAP3 PTPN21 TSPAN18 ZEB2 NOTCH4 VIM GLI1 PODNL1 B3GAT1 GNAI1 CYP2U1 LRP1 TAGLN CDC14B ADH1C RIPK4 NEFH KLK7 L1TD1 KLF2 PELI2 TBC1D2 TNFAIP8 AFAP1L1 ADD3 ADAMTS18 CPNE8 PNMT CALCRL CCN2 LY96 SYNPO ABCA8 SV2B ATL1 ENTPD1 GSTP1 DMD ADAMTS8 TFPI KLF8 CTIF BACE2 ITGA7 CXCL1 CXCL8 SCAMP3 FZD7 RPL21 COL3A1 SYNM SGCD ROBO3 COL8A2 ROR1 GALNT15 ICAM2 ECRG4 ARMH4 PROS1 LMOD1 CYYR1 MT1A MAP4K5 IGF1 ANKH CCDC50 SPON2 TMEM131L FYN RHOQ MSRB3 GYPC GXYLT2 APCDD1 CACNA2D1 PDGFRB SYPL2 TMEM132E INTS6L SLFN13 C1QTNF7 DLC1 C6 SAA1 CCDC82 PAX1 P2RY1 GREM1 KCNMB4 GRID1 PDE1B LPXN ADRB2 LIMS1 CLDN5 KRT15 ETV1 EMX2 CLEC3B PLAC9 TWIST1 EFEMP1 MEGF6 BACE1 IGFBP7 ZC3H12B CHN1 ZFP36L2 ID2 ARL4C PRICKLE2 SPTSSB TBC1D2B EHD2 RAB7B FUT4 NXN RASA3 PDPN SMIM3 PRELP GNG11 COL6A2 RUNX2 FREM1 TLR10 PPP1R13L TNFRSF10D MTCL3 TNNI2 CCN1 TGFB3 CD200 FGF1 DPYSL2 MYL9 MB21D2 UHMK1 TMEM43 CLXN GLIPR1 SLC16A2 SLC16A7 PPL LOXL2 SRPX2 RAB29 COL1A2 WDR86 DEPP1 EPB41L2 FABP4 EPGN CHRDL1 NID1 CASP5 SOBP ZFP36 MITF MYH11 FMNL3 RNF166 ZNF662 BEND6 GLIPR2 TEK RASIP1 GADD45B RNF145 CKMT2 PRRX2 ZNF469 NPR1 MT1M EBF4 MAMDC2 MYLK PDLIM4 BNC2 LRRC70 TMEM119 BBOX1 TNNT3 NPY2R CCDC80 ACTG2 TMEM45A PALM2AKAP2 COPZ2 IGFBP3 ACVR1C SHOX2 GAS1 KLF12 KIF26A RPS6KA3 G0S2 VGLL3 SERPINE1 CDKN1C CLIP4 CORIN LINGO2 MSN BCL6B ARPC2 MGARP PECAM1 SPON1 ROBO4 ACVR2A FAT1 ADAMTS1 POGLUT3 CDH11 SNX3 NEXN PDE1C RADX PABPC4L SNRNP35 MYOM1 KCNH8 RBP4 AQP7 TCF4 EDN1 CPNE5 ITM2A COL4A2 STK10 SLC25A27 TSHZ2 SOCS2 FIBIN LMO2 NAP1L3 CAVIN3 PYCR2 SPARCL1 CFH TMEM100 ARAP3 CAVIN2 TLE4 ANTXR1 LYL1 ADAM23 GPX8 TSHZ3 S1PR2 CES1 SEMA5A CADM3 PRKD3 CXCL2 ATP11B GAS6 ADH1B MFAP4 BHLHE41 ANXA8L1 PLPP7 PLEKHG1 SRPX KCTD12 COL16A1 EFNB2 RNF144A SCN2B MARCKS ZMAT3 PARVA LIMA1 ADM MET ITPRIP LIPE SCHIP1 KRT6A MAFB POTEF HOXA4 PRMT2 TNFSF11 EMILIN1 ADPRH MPZL2 ITGB3 HOXA7 STYK1 LCAT BATF3 KRT16 DHRS12 SFRP2 RPRD2 ZNF699 FBLN2 VEGFC FLRT2 PPFIBP1 PSMB4 TFAP2B AKR1B10 CAV1 CH25H SVEP1 ANGPTL2 ARGLU1 HIF1A IL4R FAS ACSL4 VENTX DDX43 RCAN2 S1PR1 TUBB6 COL18A1 NAALADL1 FSTL1 PPIC PCSK5 MT1B MRGPRF GOLIM4 GLI2 TCEAL7 BEND4 SPNS2 APOD DOCK11 TPM2 TMEM130 PCSK7 PLXDC1 NGFR MICU3 PRNP SLC38A2 CR2 ST3GAL2 GSDME TMEM204 ZCCHC24 ITGA5 CLIP3 ACSL1 SPHK1 MYO1D SCN9A OLFML2B LOX SLC2A14 CNIH3 VDR RARRES2 ANGPTL4 KANK2 CDKL1 CFHR3 COL17A1 PLD1 JDP2 NDN CNRIP1 PTGIR TMEM132C PALLD ITM2B RECQL TSPAN11 SOX17 MATN2 ZBTB16 JAM3 AASS DCN MFGE8 ALPL LHFPL2 KRT6C MT1X TP53I3 TAC1 SSPN FOXN3 RIPOR2 AKAP12 SLFN11 DPYSL3 CLEC1A HEG1 MYO1E HTRA1 LSP1 ECM2 RCAN1 SPARC PLCL2 C1S RARB SACS SCN3B TMT1A AKR1C1 EGR2 PCOLCE CSDC2 TMPRSS6 CYTH3 KRT5 LRRC3B GRAMD2A RSPO3 ACTN3 FAM43A PHLDB1 PMEPA1 FOXO1 MMP19 NDRG1 RPUSD1 F10 ZFHX4 SNCAIP PDK4 MYL2 BANK1 LAYN TNFRSF18 EGFL6 CCDC3 RGS2 HSD17B1 CNN2 COL14A1 PNLIPRP3 ABTB3 HIC1 MYO1B KLK4 SOCS5 PGM5 CD59 NPC2 MOXD1 SLC7A10 TRIM29 TTC28 RAB23 LGALS3 LAMB3 PLSCR4 CXCL12 ATF3 ENPP2 HVCN1 C3 BACH2 LAMA4 DSE LOC728392 ARRDC3 FERMT2 FOXF2 LRRN4CL NMB CST6 KIAA0408 SERPING1 ACKR1 ADAMTS5 CTNNB1 GMFG ICAM5 TNC PTN PXDC1 CAPN5 RSU1 C12orf75 FAM107A MAPRE2 MAFF GRB10 CCL28 ACTN1 IL1R1 RECK ALDH2 EFNB1 PLXNC1 ERG VCAN TWIST2 AKAP13 LYSMD1 ID3 FLNA ADAMTS3 EDN2 IGFBP6 PCDH18 MAP1B BMP6 PCDHB6 DUSP6 PTGIS CIB2 NIT1 GLS MAGED4B MEF2C HOXA5 ANTXR2 SLCO2A1 HLF EPHB6 FAM89A BHLHE22 IFFO1 ZYX PGAP4
Column: 40170_2016_152_MOESM2_ESM.xlsx-Add_Table_4-Add_Table_3_Significantly_different_expressed_genes_between_the_metabolic_clusters_Mc1_and_Mc2

Genes (988): C1QTNF6 CNIH3 ACTBL2 SSPN IGFBP7 MYL9 PDE7B XYLT1 ARRDC4 DACT1 RGS2 DZIP1 CARD6 NEDD9 FOSB KRT17 P3H2 CNTNAP3 ST6GAL2 PMEPA1 ABCA6 HHIPL1 GAS1 C5orf46 NNMT PKD2 CYP1B1 CTSK ATF3 CEP85L MMP23B POGLUT3 CORIN DPYSL2 HAPLN3 LRCH2 GEM COL4A2 EMX2 CSRP1 GNG2 EFNB2 DST AFAP1 CAV1 SERPINH1 PRELP EGR3 ZNF532 EYA2 MDFIC KIAA0408 MAFB CLDN5 CLIC4 CCDC82 MXRA8 SPARC ID3 PTTG1IP VSNL1 KLF7 FLNC GLIS1 PODN PDLIM7 DAPK3 ATP11B VGLL3 KCTD12 ARSL UCN2 PXDN DOCK4 MEDAG APCDD1 SERPINE1 NAMPT TIMP3 RAB31 PTPN21 PRICKLE1 TWIST1 DOCK11 ADD3 GLIPR2 IGF2 DENND2B SYNPO CAST MEF2A PGAP4 PTH1R TGFB1I1 LRRC8A STARD9 NRN1 HTRA1 RASGRF2 AVPR1A PITX2 EFNB1 MT2A COG6 GOLGA6L10 GNPTAB TBC1D2 NAP1L3 P2RY1 TCEAL9 DUSP6 TNC HOXA7 SOX17 FOXN3 ZCCHC9 TUBB6 LIX1L PLPP7 AHNAK2 GOLGA7B KIRREL1 ARAP3 SLC39A14 GXYLT2 NECTIN3 PCDHB14 PCDH7 DOCK5 FOS FAT4 MOXD1 CLEC3B CMTM3 SLC16A7 HOMER1 FAM20C GADD45B CFHR3 MEIS2 FERMT2 ACTB MMP14 RHOQ FBLN2 GRP FNDC3B LAYN CYRIA TSC22D3 PAX1 OLFML1 C1QTNF5 SOCS3 MAMDC2 LGALS7 MMP2 RASD1 BMP1 SLC39A13 MME TNFSF11 ANTXR2 HABP4 S100A2 PLPP1 MXRA7 ADAMTS9 SLIT2 FOXQ1 RAB29 IQCJ-SCHIP1 EPB41L2 EHD2 PPIC PABPC4L LMOD1 PROS1 MAGEL2 IGFBP6 MMP11 MXRA5 PRNP CLIP4 SALL4 FMO2 ADAMTS1 ARSB ADAMTS16 TENM2 FABP5 LDB2 ADAMTS14 MFGE8 CRISPLD2 UNC5B COL5A3 SYNDIG1 SUGCT NT5E PPP3CC PRKD3 GUCY1B1 CNRIP1 CAPZB CRYAB HEYL PHLDA3 EOGT DNAJB4 ID1 BHLHE41 HOXA3 DEPDC7 SSC5D COL15A1 ZC3H12B JCAD KLF6 SFRP4 MYO1D ACTN3 CAV2 WNT2 COL10A1 PPP1R15A SLC35B4 OLFML2B P3H1 PDPN NINJ2 FGF1 CLEC11A COL7A1 ARHGAP31 FAM43B FBLN1 MYLK EDA2R COL17A1 SGMS2 COL18A1 MYO1B LUM PAPPA PLAGL1 BNC2 DSEL ACTA2 C1QTNF7 SRPX P4HA2 SLC2A14 SKAP2 CCDC3 LHFPL2 MARCKS ADAM12 POGLUT2 CACNA2D1 PURG POSTN TMEM204 SLFN11 STARD8 FLRT2 ACSL4 THY1 ZFPM2 STMN2 HOXA4 SYPL2 HOXA9 GLIS2 RGCC TMEM200A ANKRD37 FAM43A HIC1 MYH10 PHACTR2 ITPRIP AKAP12 DIO2 MYH9 MRC2 SLC2A3 ECM2 ZBTB1 NKD2 ITGA11 COL8A2 ITGB6 NOTCH4 WDR41 LOX SLC20A1 ANGPTL4 CELF2 ANTXR1 RECQL SMAD9 INHBA FSTL1 DACT3 EIF5A2 CACNA1C ARMH4 TGFBI WDR86 TNFAIP8 SERPINF1 COL11A1 DPP4 COL3A1 ANKS6 DEPP1 EBF1 ARPC2 THSD7A COL16A1 F3 TMEM43 PLD1 PDLIM2 ITGA1 ANO6 LOXL2 METRNL CDK6 NKX3-2 TBX18 CUBN ARHGAP10 HTRA3 MMP7 F2RL1 ANXA5 DIPK1A LIMS1 MRAS GFPT2 TTC23 COL13A1 LMNA LBH EDNRA PRKD1 PRDM1 SH3PXD2A TMEM158 CCN5 HIVEP2 DSE ANXA1 PLAU CAVIN3 HOOK3 JUN WIPF1 F2R LMCD1 TNS1 TP53I3 PXDC1 ANGPT2 MYO5A NID2 CDHR2 EHD3 ICAM4 CDKL1 SDC1 BCAT1 DPT RAP2B ADAMTS12 CYP27C1 LOXL1 CAPN5 EGFL6 PENK CCN2 IFFO1 DDX43 MT1B PCSK5 PRICKLE2 CNTN1 CPE COL14A1 CDH11 DLC1 GULP1 C11orf96 CDKN1A VPS36 EGR1 EVI2A FNDC1 DCLK2 NEXN FMNL3 CCN4 MYL12B NXN COL1A2 CD248 FHOD3 CDC14B SPATA9 SOBP ROBO3 TNFRSF1A ZNF880 AASS SLAMF9 SKIC3 ZFHX4 PDE1B JAM3 FIBIN PID1 NEFH HSPG2 RNF175 ARRDC3 PTPN14 RNF145 S100A4 TUT4 TTC28 SIRPA CHN1 SPARCL1 FOSL2 LPCAT2 PCSK7 B3GLCT VMP1 PPFIBP1 MICU3 CNN2 DCN CDKN1C CLEC2B SGIP1 CTSB ST3GAL2 FAM89A PTN NDN FZD7 SLC38A5 RAI14 SVEP1 PLPP3 GSN FAT1 CALD1 AFAP1L2 FHL2 ARL15 LRRC17 FZD1 FAP FOXF2 SMIM3 GABARAPL1 TENM4 SCN2B SGK1 SPOCK1 PLXDC1 OLFML2A HS3ST3A1 ARHGEF4 TCEAL7 KLF2 SULF1 CD200 MMP19 FST GABRB2 MSRB3 LRCH1 UACA PLTP ANXA2 IL11 HSPA12B RFX8 MFAP5 NCKAP5L TWIST2 VDR P4HA3 PTPRB ZFP36 COMP SLC12A4 VEGFB DNAJB5 COL12A1 EFEMP2 HMCN1 HIF1A ATP10A KRT14 TSPAN18 BGN ADCY7 CALU KIF26B IHO1 TMEM119 CLDN11 SPTSSB SLIT3 RBMS1 TBX5 CHST11 PTGIS IGDCC4 TSHZ3 LRIG3 BTBD19 PECAM1 HEG1 PPM1K ALDH1L2 MFAP4 LRRN4CL CLIP3 AOC3 MOB3B MARVELD1 PRKCA THBS2 ANKH PTGIR GJC1 GNG11 PRR5L TCF4 FSCN1 CCND2 AOPEP CCDC80 SYN2 PRDM6 DUSP1 RUNX1T1 BHLHE22 SLC16A3 F13A1 TRPC1 CPNE8 SPATS2L FOXO1 WLS WTIP OXT SPHK1 ITGB1 DNAAF9 KLHL28 TNFAIP6 LAMB3 LRRC15 ENTPD1 SEC23A KCNJ15 SPON1 NRP1 EGR2 AREG PDE2A TBX15 MPZL3 VIM GREM1 SGCB PDLIM3 TAGLN CXCL8 SFRP2 SPSB1 PLEKHG1 PCDHGA8 CCDC102A CXCL2 JAZF1 SERPING1 ADAMTS5 GGT5 SNAI1 ETV1 MECOM CHRNA7 HSD17B11 ARSI FAM20A CILP2 BAG2 IGFBP3 MYL12A BACH2 ARHGAP20 RECK C1QTNF1 NPR2 PGM5 DPYSL3 TMEM45A PTPRG PLSCR4 SCHIP1 CHSY3 GLI2 ITGAV CDH2 LATS2 ADPRH RGL1 CORO1C ARHGEF40 MMP3 SYDE1 COL5A1 CTNNB1 MAP4K4 MT1M ANGPTL2 GPX7 ZNF438 GAS6 CTHRC1 P3H3 ZEB2 TNFRSF12A LAMP5 S1PR2 TFPI MT1H SNAI2 GPX8 TEAD1 NOX4 PDGFRA PLOD2 ROR1 TMEM217 CLIP2 A2M SEMA5A XG C1S HAS2 PDLIM4 PODNL1 EVC2 MAP4K5 CILP MSN ITGBL1 CCN1 BACE1 FILIP1L NPC2 RAB7B ISM1 GRID1 SCN3B CES1 TSPAN2 SGTB GPNMB JAG1 CPZ CAVIN1 KANK4 TAMALIN FKBP7 SHOX2 PLEKHH2 NEFM RNF144A GOPC COL4A1 POTEF PARVA PHC2 CEMIP2 SPRY2 IKBIP NDEL1 ZNF699 CSPG4 RABAC1 SGCD FYN COL5A2 ZNF469 LY96 PLXNC1 CDKL5 GLIPR1 DNAJC18 MATN3 AKT3 PELI2 ROBO1 UST RADX DKK3 LIMS2 LRP1 COX7A1 EMILIN2 FMOD NUAK1 RORA C1R CCDC88A LCAT MMD MFAP2 SACS TSPO2 C12orf75 TNNI2 EDIL3 FNDC4 YBX3 SPRY1 GAS7 VCAN SPON2 EMP1 NIPAL4 MMP13 ANKRD35 PYGO1 ADGRL2 CERCAM PER1 FN1 ACAA2 CCDC8 PIWIL4 PLA2G5 AFAP1L1 TMEM132E CFI ACTN1 EMILIN1 THBS1 PPP1R13L IL1RAP COL8A1 NPHP3 MT1A TMEM117 PDE4DIP TIMP2 AKAP13 KANK2 ZNF555 SRPX2 PLEKHG2 BACH1 ANXA8L1 DOCK6 RASA3 EDN1 KLK4 LAMC1 DRD4 PTPRD KATNAL1 PCDHB16 LAMA1 ACKR3 ALPL CZIB JAM2 CREB3L2 RFLNB RUNX2 CCNO STK17B FBN1 HSPB2 LSP1 TTC7A CYB5R3 RFX2 RCN1 PLXDC2 ZNF423 PLAC9 PCNX1 FGF7 PLPP4 RBMS3 ITGB3 COL6A3 MAP1B TPM2 ASPN CNN1 PHLDB1 IRAG1 STX7 VCL ETHE1 CHST12 PTGFRN ZNF521 NHS CD99 TPST1 ZSWIM4 ZFP36L1 KLF9 FKBP9 SPART GOLGA8A RHOJ ZNF575 RAB3IL1 TRO BMPR2 CYTH3 COPZ2 SLC36A1 TGFBR1 ADM GLG1 PDGFA PALLD SERPINE2 LHFPL6 GOLIM4 DAB2 SALL1 LZTS1 ISLR IFI16 LAMA4 FOXL1 CSRP2 RCAN2 ADGRA2 FEZ1 PLK2 NOTCH3 ASNS SLC24A3 RAB23 GPC6 CCIN COL6A2 ADAM19 SULF2 CSDC2 CYLD BHMT2 QKI GLT8D2 VEGFC FAS HOXA6 DLX5 COL6A1 AGPAT4 KLF10 ZFAND5 CXCL12 NREP MAP7D3 FLNA ACVR2A IL4R TMEM131L MMP10 RNF122 GALNT15 ARHGAP28 LGALS1 ZEB1 RALB ITGA5 BNIP3L SMCO2 C1orf54 RAPGEF2 TGFBR2 GJB2 FHAD1 NID1 STX2 PRDM8 CYP2U1 CH25H RUNX1 DDR2 KPNA3 BEND6 LRRC32 DZIP1L PCOLCE LARP6 ARL4C IL16 TPM4 KCNMB4 FBLN5 ADAMTS10 ERMN SLC38A2 SCG5 CAVIN2 SPECC1 PCDH18 NTM NAALADL1 PDGFRB LAMB1 S100A10 PLS3 ADAMTSL2 LRP12 CFH CDH13 GYPC COL1A1 JDP2 CAMK2N1 MT1E TSHZ2 CYS1 ZYX SH3KBP1 KRT5 HECW2 MITF TGFB3 MAN1A1 RASL11B ROCK2 CLMP ADAMTS6 HEY1 LTBP2 MALL MYO1E PLK3 SH3PXD2B TWSG1 PLAT RARRES2 NRP2 CTIF GLS MTCL3 BACE2 PRRX2 UBTD2 PARP4 MT1X ELK3 CPXM1 GSTP1 RCBTB2 ACOT9 PDGFRL KLF12 TCIM PRRX1 STON1 RAB24 MAGEH1 AEBP1 RPS6KA3 PEAK1 DNAI3
Column: 40170_2016_152_MOESM2_ESM.xlsx-Add_Table_5-Add_Table_4_Significantly_different_expressed_genes_between_the_metabolic_clusters_Mc1_and_Mc3

Paper: PMC4922058
